Gene lists read by software from the paper's tables and supplementary files (Rummagene). Names were converted to human gene symbols, whatever the organism studied; row order is not kept.

Genes (1155): AARS1, AARS2, AASDHPPT, ABCD3, ABCE1, ABCF1, ABCF2, ABCF3, ACAA2, ACACA, ACAD9, ACADSB, ACAT1, ACIN1, ACLY, ACOT13, ACOT7, ACSL3, ACTB, ACTL6A, ACTR1A, ACTR2, ADAR, ADD1, ADSL, AFG3L2, AGAP3, AGK, AGPS, AHCTF1, AHCY, AHSA1, AIFM1, AIMP1, AIP, AK1, AK4, AKAP8L, ALDH18A1, ALDOA, ALYREF, AMOT, ANXA2, AP1M1, AP2A1, AP2A2, AP2B1, AP2M1, AP3B1, AP3D1, AP3M1, API5, APRT, ARAF, ARCN1, ARF4, ARF6, ARGLU1, ARHGEF2, ARIH2, ARL1, ARL2, ARL6IP4, ARL8B, ASCC3, ASNS, ASPH, ASS1, ATAD3A, ATIC, ATP1A1, ATP2A2, ATP2B1, ATP5F1A, ATP5F1B, ATP5F1C, ATP5IF1, ATP5MF, ATP5MG, ATP5PB, ATP5PD, ATP5PO, ATP6AP1, ATP6AP2, ATP6V0A1, ATP6V0D1, ATP6V1A, ATP6V1B2, ATP6V1H, ATXN10, ATXN2L, AURKB, BAG2, BASP1, BAZ1B, BCAS2, BCLAF1, BLVRA, BOLA2, BRIX1, BSG, BTAF1, BUB3, BYSL, BZW1, BZW2, C1QBP, C1orf35, C3, CACYBP, CAD, CALM1, CALR, CAMK2D, CAND1, CANX, CAPN1, CAPN2, CAPRIN1, CAPZB, CARM1, CBX3, CCAR2, CCDC124, CCDC47, CCT2, CCT3, CCT4, CCT5, CCT6A, CCT7, CCT8, CDC123, CDC27, CDC37, CDC5L, CDK1, CDK11A, CDKN2A, CFL1, CGGBP1, CHCHD3, CHD1L, CHD4, CHERP, CHTOP, CIP2A, CIRBP, CIZ1, CKAP4, CKAP5, CKB, CLIC1, CLIC4, CLINT1, CLPB, CLPP, CLPX, CLTA, CLTC, CMAS, CMPK1, CMSS1, CNN3, CNNM4, CNOT1, CNP, COLGALT1, COPA, COPB1, COPE, COPG1, COPS3, COPS8, COPZ1, COTL1, COX4I1, COX5B, COX7A2, CPOX, CPSF6, CPSF7, CPVL, CRKL, CRNKL1, CSDE1, CSE1L, CSK, CSNK1E, CSNK2A2, CSRP2, CTBP1, CTBP2, CTNND1, CTPS1, CTPS2, CTSD, CTTN, CUL1, CUL2, CUL4B, CUL5, CYB5R3, CYCS, CYFIP1, DAD1, DARS1, DCAF1, DCAF5, DCAF7, DCTN1, DCTPP1, DCUN1D5, DDB1, DDOST, DDX1, DDX17, DDX18, DDX19A, DDX20, DDX21, DDX23, DDX27, DDX39B, DDX3X, DDX46, DDX47, DDX5, DDX50, DDX54, DDX56, DDX6, DEK, DHCR7, DHX15, DHX16, DHX30, DHX37, DHX9, DIMT1, DIS3, DKC1, DLAT, DLD, DNAAF5, DNAJA1, DNAJB11, DNAJC7, DNAJC8, DNM1L, DNM2, DNMT1, DOCK7, DPM1, DRG1, DSG2, DSP, DSTN, DTYMK, DYNC1H1, DYNC1I2, DYNC1LI1, EARS2, EBNA1BP2, ECH1, ECHDC1, ECHS1, ECPAS, EDC3, EDC4, EEF1A1, EEF1B2, EEF1D, EEF1E1, EEF1G, EEF2, EEFSEC, EFTUD2, EHD4, EIF1AX, EIF2AK2, EIF2B3, EIF2B4, EIF2S1, EIF2S2, EIF2S3, EIF3A, EIF3B, EIF3C, EIF3D, EIF3E, EIF3F, EIF3G, EIF3I, EIF3L, EIF3M, EIF4A1, EIF4A3, EIF4G1, EIF4G2, EIF4G3, EIF5, EIF5A, EIF5B, ELAVL1, ELOA, ELP1, EMD, ENO1, EPPK1, EPRS1, ERLIN1, ERLIN2, ESYT1, ETF1, ETFA, ETFB, EWSR1, EXOSC10, EZR, FAF2, FAM120A, FANCI, FAR1, FARSA, FARSB, FASN, FASTKD4, FAU, FBL, FDPS, FEN1, FERMT2, FH, FHL1, FIP1L1, FKBP3, FKBP4, FLII, FLNA, FLOT1, FMR1, FTSJ3, FUBP1, FUBP3, FUS, FXR1, FXR2, G3BP1, G3BP2, GADD45GIP1, GALK1, GANAB, GAPDH, GART, GATAD2A, GATAD2B, GCC1, GCN1, GEMIN5, GFM1, GFPT1, GIGYF2, GLO1, GLRX3, GLS, GMDS, GMFB, GMPS, GNAS, GNL1, GNL2, GNL3, GPI, GPX1, GRN, GRPEL1, GRSF1, GRWD1, GSK3B, GTF3C1, GTF3C3, GTF3C4, GTPBP1, GTPBP4, GYS1, H1-0, H1-10, H1-2, H2AZ2, H2BC14, HACD3, HADH, HADHA, HADHB, HAX1, HCFC1, HDAC2, HDHD5, HDLBP, HELLS, HK1, HMGA1, HMGA2, HMGB1, HMGCS1, HNRNPA0, HNRNPA1, HNRNPA2B1, HNRNPA3, HNRNPAB, HNRNPC, HNRNPD, HNRNPDL, HNRNPF, HNRNPH1, HNRNPH3, HNRNPK, HNRNPL, HNRNPM, HNRNPR, HNRNPU, HNRNPUL1, HNRNPUL2, HOXA5, HP1BP3, HPRT1, HSD17B10, HSD17B12, HSD17B4, HSDL2, HSP90AA1, HSP90B1, HSPA1B, HSPA4, HSPA4L, HSPA5, HSPA8, HSPA9, HSPD1, HSPE1, HSPH1, HUWE1, HYOU1, IARS1, IARS2, IDH2, IDH3A, IDH3B, IDI1, IGF2BP1, IGF2BP2, IGF2BP3, IGLL5, ILF2, ILF3, IMMT, IMPDH2, IPO11, IPO4, IPO5, IPO7, IPO8, IPO9, IQGAP1, IQGAP2, IRS4, JAGN1, KARS1, KDM1A, KHDRBS1, KHSRP, KIF11, KIF1A, KIF23, KIF2A, KIF5B, KIFBP, KPNA1, KPNA2, KPNA6, KPNB1, KRT1, KRT10, KRT9, KTN1, KYAT3, LARP1, LARS1, LARS2, LBR, LDHA, LDHB, LETM1, LETMD1, LIG3, LMNA, LMNB1, LMNB2, LONP1, LRBA, LRPPRC, LRRC40, LRRC47, LRRC59, LTA4H, LTV1, LUC7L, LUC7L2, LYAR, MAD2L1, MAGED2, MAGT1, MAP1B, MAP1S, MAP2K1, MAP4, MAP4K4, MAPRE2, MARCKS, MARCKSL1, MAT2A, MATR3, MCCC1, MCCC2, MCM2, MCM3, MCM4, MCM5, MCM6, MCM7, MCMBP, MDC1, MDN1, ME2, METTL13, MFAP1, MKI67, MLF2, MOB1A, MOV10, MRE11, MRI1, MRM3, MRPL10, MRPL13, MRPL15, MRPL16, MRPL23, MRPL24, MRPL37, MRPL41, MRPL47, MRPL48, MRPL49, MRPS15, MRPS18B, MRPS2, MRPS22, MRPS27, MRPS31, MRPS34, MRPS5, MRPS9, MRTO4, MSH2, MSH6, MSI1, MSN, MT-CO2, MTA1, MTA2, MTDH, MTHFD1, MTHFD1L, MTREX, MYBBP1A, MYEF2, MYH10, MYH11, MYH9, MYL12A, MYL6, MYO1B, MYO6, NAA10, NAA15, NACA, NAE1, NAMPT, NAP1L1, NAP1L4, NARS1, NASP, NAT10, NCAPD2, NCAPH, NCBP1, NCDN, NCKAP1, NCLN, NCOA5, NDUFA10, NDUFA13, NDUFA2, NDUFA9, NDUFS1, NDUFS3, NDUFV1, NDUFV2, NIFK, NKAP, NKRF, NMD3, NME1, NOC2L, NOC3L, NOLC1, NONO, NOP2, NOP53, NOP56, NOP58, NPEPPS, NPM1, NSF, NSUN2, NT5DC1, NT5DC2, NTPCR, NUCLEOLIN, NUDC, NUMA1, NUP107, NUP133, NUP153, NUP155, NUP160, NUP205, NUP50, NUP93, NUP98, NXF1, OAT, OPA1, OTUB1, OXSR1, P4HB, PA2G4, PABPC1, PABPC4, PAFAH1B3, PAICS, PAK2, PARK7, PARP1, PC, PCBD1, PCBP1, PCBP2, PCCA, PCCB, PCK2, PCMT1, PCNA, PDCD11, PDCD6, PDCD6IP, PDE12, PDHA1, PDHB, PDIA3, PDIA4, PDIA6, PDS5A, PDXP, PEBP1, PELO, PES1, PFAS, PFKL, PFKM, PFKP, PFN1, PGAM1, PGAM5, PGD, PGK1, PGM2, PGM3, PGP, PGRMC1, PGRMC2, PHB1, PHB2, PHF6, PHGDH, PIN4, PKM, PLEC, PLOD3, PLS3, PMPCB, PNISR, PNN, POLD1, POLDIP2, POLDIP3, POLR2B, POLR2E, POLR2H, PPA1, PPA2, PPIA, PPIB, PPIH, PPIL4, PPM1F, PPME1, PPP1CA, PPP2CA, PPP2R1A, PPP2R2A, PPP2R5D, PRDX1, PRDX2, PRDX3, PRDX5, PRDX6, PRKACA, PRKAG1, PRKCD, PRKDC, PRMT3, PRMT5, PRPF19, PRPF3, PRPF38A, PRPF38B, PRPF4, PRPF40A, PRPF6, PRPF8, PRPS1, PRPSAP2, PRRC2A, PRRC2C, PSAT1, PSIP1, PSMA1, PSMA3, PSMA4, PSMA5, PSMA6, PSMA7, PSMB6, PSMC1, PSMC2, PSMC3, PSMC4, PSMC5, PSMC6, PSMD1, PSMD11, PSMD12, PSMD13, PSMD14, PSMD2, PSMD3, PSMD4, PSMD6, PSMD7, PSMD8, PSPC1, PTBP1, PTCD3, PTPN1, PTPN11, PUF60, PUM1, PURA, PYCR1, PYCR2, PYCR3, PYGL, RAB11A, RAB13, RAB14, RAB21, RAB2A, RAB32, RAB3GAP2, RAB5A, RAB5C, RAB6A, RAB7A, RAB9A, RACGAP1, RACK1, RAD23B, RAD50, RALY, RAN, RANBP1, RANBP2, RANGAP1, RARS1, RBBP7, RBM12, RBM12B, RBM14, RBM15, RBM17, RBM25, RBM28, RBM3, RBM39, RBM4, RBMX, RBMX2, RCC1, RCC2, RDX, RECQL, REPIN1, RFC1, RFC2, RFC3, RFC4, RFC5, RHEB, RIF1, RNF40, RNH1, RNPS1, ROCK1, RP9, RPA1, RPA2, RPL10, RPL10A, RPL11, RPL12, RPL13, RPL13A, RPL14, RPL15, RPL17, RPL18, RPL18A, RPL19, RPL21, RPL22, RPL23, RPL23A, RPL24, RPL26, RPL27, RPL27A, RPL28, RPL29, RPL3, RPL30, RPL31, RPL32, RPL34, RPL35, RPL35A, RPL36, RPL36A, RPL38, RPL4, RPL5, RPL6, RPL7, RPL7A, RPL8, RPL9, RPLP0, RPLP2, RPN1, RPN2, RPP30, RPRD1A, RPRD1B, RPS10, RPS11, RPS12, RPS13, RPS14, RPS15A, RPS16, RPS18, RPS19, RPS2, RPS20, RPS21, RPS23, RPS24, RPS25, RPS26, RPS27, RPS28, RPS3, RPS3A, RPS4X, RPS5, RPS6, RPS6KA3, RPS7, RPS8, RPS9, RPSA, RRBP1, RRM1, RRP12, RRP1B, RRS1, RSL1D1, RSRC1, RSRC2, RTCA, RTCB, RTRAF, RUVBL1, RUVBL2, SAE1, SAFB, SAFB2, SAMHD1, SAP18, SART1, SBDS, SCFD1, SDHA, SEC11A, SEC22B, SEC23A, SEC23B, SEC24C, SEC31A, SEC61A1, SEC61B, SEC63, SERBP1, SERPINH1, SETSIP, SF1, SF3A3, SF3B1, SF3B2, SF3B3, SF3B6, SFMBT1, SFPQ, SFXN1, SHMT2, SHPK, SKIC2, SLC16A1, SLC1A5, SLC25A1, SLC25A10, SLC25A11, SLC25A13, SLC25A18, SLC25A3, SLC25A5, SLC3A2, SLIRP, SLK, SLTM, SMARCA4, SMARCA5, SMARCE1, SMC1A, SMC2, SMC3, SMC4, SMCHD1, SMU1, SNRNP200, SNRNP27, SNRNP40, SNRNP70, SNRPA, SNRPA1, SNRPB2, SNRPD1, SNRPD2, SNRPE, SNW1, SNX2, SON, SPTAN1, SRM, SRP68, SRP72, SRPK1, SRPRA, SRPRB, SRRM1, SRRM2, SRRT, SRSF1, SRSF10, SRSF11, SRSF2, SRSF3, SRSF4, SRSF5, SRSF6, SRSF7, SRSF9, SSB, SSBP1, SSR4, SSRP1, ST13, STAU1, STIP1, STK26, STOML2, STRAP, STRBP, STT3A, SUB1, SUCLA2, SUCLG1, SUCLG2, SUMO2, SUPT16H, SURF6, SYNCRIP, TAF15, TAGLN2, TALDO1, TARDBP, TARS1, TBC1D4, TBCA, TCAF1, TCERG1, TCOF1, TCP1, TECR, TES, TFG, TFIP11, TFRC, THRAP3, TIMM13, TIMM44, TIMM50, TKT, TLN1, TMA7, TMED10, TMEM33, TMPO, TNPO1, TOMM22, TOMM40, TOP1, TOR1AIP1, TP53, TPI1, TPM3, TPR, TPX2, TRA2A, TRA2B, TRAP1, TRAPPC5, TRIM21, TRIM28, TRIP13, TRMT10C, TRMT1L, TSFM, TSLIG3A, TSLIG3B, TUBA3E, TUBAL3, TUBB, TUBG1, TUFM, TXN, TYMS, U2AF2, U2SURP, UBA1, UBA2, UBA3, UBA52, UBAP2L, UBE2M, UBE2N, UBE2S, UBE3C, UBR4, UBXN1, UCHL1, UFL1, UMPS, UNC45A, UPF1, UPF3B, UQCRC1, UQCRC2, USO1, USP10, USP14, USP39, USP5, USP9X, VAPB, VARS1, VCP, VDAC1, VDAC2, VDAC3, VIM, VRK1, WAPL, WDR18, WDR3, WDR6, XPO1, XPO5, XPO7, XPOT, XRCC5, XRCC6, XRN2, YARS1, YARS2, YBX1, YBX3, YLPM1, YME1L1, YTHDC1, YTHDC2, YTHDF2, YWHAE, YWHAG, YWHAZ, ZC3H11A, ZC3H18, ZC3HAV1, ZCCHC17, ZNF207, ZNF326, ZNF512, ZNF638
Column: ppat.1007988.s005.xlsx-Sheet1-GeneSymbol
Caption: Mass spectrometric analysis of Scr and RNF121 KO AAV capsid binding partners.(XLSX)  Click here for additional data file

Paper: PMC6697353
